Source: Rummagene, which extracts columns of genes from supplementary tables. Genes are given as human symbols even where the study used another organism, and not in the table's order.

Genes (52): ACSL1, ADCY9, ALOXE3, ATP5PB, CACNA1D, CACNA1I, CALM1, CAMK2A, CAMK2D, COA3, COA7, COX14, COX5A, COX6A1, COX7A2, COX7C, COX8A, COXFA4, ELOVL1, ENO1, ENO2, ENO3, GNAL, GPX1, GPX6, GPX7, GRIN2A, GRIN2D, ITPR3, KCNK5, LCN2, MYL6, NDUFB2, NDUFB4, NDUFB6, NOTCH1, OR4N2, OR52B2, OR5F1, P2RY1, PDE1A, PIK3CA, PLA2G12B, PLA2G4A, PTPRB, RDH11, RDH13, SAG, SLC24A4, SLC25A29, TAS1R1, TAS1R3
Column: ADVS-12-e06374-s002.xlsx-Table_S19-Unnamed_2

Genes (16): ACSL1, ADCY9, ALOXE3, CACNA1D, CACNA1I, CAMK2D, COX6A1, ENO1, ENO2, ITPR3, KCNK5, MYL6, PDE1A, PIK3CA, PLA2G4A, PTPRB
Column: ADVS-12-e06374-s002.xlsx-Table_S20-Unnamed_1

Paper: PMC12631908
